Gene lists read by software from the paper's tables and supplementary files (Rummagene). Names were converted to human gene symbols, whatever the organism studied; row order is not kept.

Genes (8): HGF, IFNG, IL10, IL13, IL15, IL17A, IL18, IL2
Column: 13075_2022_2734_MOESM3_ESM.docx-0-Cytokine_Abbreviation
Caption: centrifuged at the end of the clotting time (30–60 min) for 20 min at **1**  Additional file 3: Supplementary Table 1. Cytokine abbreviations

Genes (36): BDNF, CCL5, CCL7, CD40LG, CSF1, CSF2, CXCL13, CXCL9, EGF, FGF2, IFNB1, IL13, IL15, IL16, IL17A, IL18, IL1B, IL2, IL20, IL21, IL22, IL27, IL3, IL5, IL6, IL7, IL9, KITLG, LIF, MMP1, SERPINE1, TGFA, TNFRSF8, TNFSF13B, TSLP, VEGFD
Column: 13075_2022_2734_MOESM4_ESM.docx-0-Antigen
Caption: top tubes and centrifuged at the end of the clotting time (30–60 min) for **2**  Additional file 4: Supplementary Table 2. Mean/standard deviation values for each cytokine by clinical group

Paper: PMC8827262
